Source: Rummagene, which extracts columns of genes from supplementary tables. Genes are given as human symbols even where the study used another organism, and not in the table's order.

Genes (5): CTLA4, CD27, CD28, MME, NRP1
Column: mmc1.docx-1-FL3
Caption: Online Repository

Genes (5): CCR6, CD19, CRLF2, FCGR1A, CD27
Column: mmc1.docx-1-FL5
Caption: Online Repository

Genes (5): CD38, PECAM1, CLEC10A, CD8A, CEACAM8
Column: mmc1.docx-1-FL6
Caption: Online Repository

Paper: PMC7581505
